Source: Rummagene, which extracts columns of genes from supplementary tables. Genes are given as human symbols even where the study used another organism, and not in the table's order.

Genes (23): CPEB2, NONO, MBNL1, LAMP5, KCNN1, HUWE1, TFEB, MED12, CTDSPL, IGF2BP2, EBF1, TRAT1, CD3D, DSC3, MEIS1, ABL1, SPATS2L, PHB1, PBX1, PON2, DOCK11, WNT16, ECM1
Column: 1471-2407-6-229.nxml--Gene
Caption: for details. This analysis was performed with a total of 90, 60, 30 and 1**2**  Top 30 probe sets identified by RMA/RF that are required for accurate classificationCTDSPLECM1PON2ABL1DNAPTP6PBX1WNT16MGC10485PHBTNRC11UREB1DOCK11NONOCPEB2C20orf103MEIS1IMP-2MBNL1CD3DEBFTRIMTFEBKCNN1ESTDSC3

Paper: PMC1609180
